Paper: PMC10518019
Source: Rummagene, which extracts columns of genes from supplementary tables. Genes are given as human symbols even where the study used another organism, and not in the table's order.

Column: 41467_2023_41384_MOESM6_ESM.xlsx-Table_S1_Recovered_-top100-Unnamed_0
Caption: scMST and analyzed their transcriptomes by using the 10x genomics platform (Figs. 1a and **3**)  Supplementary Data 3
Genes (165): ACOT7, ACTA2, ACTC1, AGRP, AKAP12, ALX1, AP1S3, APLP2, APOA1, APOC3, ATOH8, B4GALT5, BMP2, CAPSL, CD24, CDH11, CDH2, CHGA, CKB, CLDN1, CLDN3, CLEC19A, CLSTN1, CMTM8, COL1A1, COLEC12, COTL1, CSRP1, CSRP2, CSTA, CXCR4, CYP26A1, DENND5B, DUSP14, ECRG4, EOMES, EPCAM, EXOC6, EYA2, EZR, FABP3, FABP5, FAM163B, FBLN1, FGB, FKBP1B, FLT4, FN1, FOXA1, FOXA2, FRZB, FZD2, GATA5, GATA6, GDPD5, GJB6, GNG2, GPC3, GSC, HES1, HES5, HESX1, HHEX, HK1, HMCN1, HMGB1, IGFBP5, IGSF21, IRX6, ISM1, ITGA6, ITGBL1, ITPK1, KCNAB1, KLHL18, KRT18, KRT24, KRT7, KRT71, LARP7, LDHB, LEFTY1, LGMN, LIFR, LMO1, LMO7, LY86, MAFA, MAP1B, MARCKS, MARCKSL1, MCUB, MFGE8, MNX1, MOXD1, MRAS, MTSS1, MYL4, MYO3A, NDRG1, NKX2-5, NOG, NOTO, NSG1, NT5DC2, NTN1, OLFML3, OSBPL8, OTX2, PCBD1, PDCD4, PGA3, PHLDA2, PITX2, PKLR, PLA2G15, PLCXD1, PLPP1, PLXNB2, POSTN, PRDX1, PRRX1, RARB, RBM24, RBPMS2, RDH10, RHOC, RNH1, RP2, SCGN, SDC4, SEMA3D, SEMA3E, SEPTIN11, SERTM1, SFRP2, SHH, SMOC1, SMPD3, SNX30, SOX17, SOX21, SPARC, SPOCK1, SPOCK3, SPON1, ST8SIA5, TFAP2A, THOC7, TIMP3, TMEM132B, TNNI1, TNNT2, TRABD2B, TTC36, TTC9, TUBB3, TWIST1, UCHL1, UQCC5, VSTM2L, WIF1, XPA, YEATS4, ZNF385B

Column: 41467_2023_41384_MOESM6_ESM.xlsx-Table_S1_Recovered_-top100-gene
Caption: scMST and analyzed their transcriptomes by using the 10x genomics platform (Figs. 1a and **3**)  Supplementary Data 3
Genes (184): ACOT7, ACTA2, ACTC1, AGRP, AKAP12, ALX1, AP1S3, APLP2, APOA1, APOC3, ATOH8, B4GALT5, BMP2, CAPSL, CD24, CDH11, CDH2, CFC1, CHGA, CHRD, CKB, CLDN1, CLDN3, CLEC19A, CLSTN1, CMTM8, COL1A1, COLEC12, COTL1, CSRP1, CSRP2, CSTA, CXCR4, CYP26A1, DENND5B, DRD4, DUSP14, ECRG4, EOMES, EPB41L3, EPCAM, EXOC6, EYA2, EZR, FABP3, FABP5, FAM163B, FBLN1, FGB, FKBP1B, FLT4, FN1, FOXA1, FOXA2, FRZB, FZD2, GATA5, GATA6, GDPD5, GJB6, GNG2, GPC3, GSC, HES1, HES5, HESX1, HHEX, HK1, HMCN1, HMGB1, IGFBP5, IGSF21, IRX6, ISM1, ITGA6, ITGBL1, ITPK1, JCAD, KCNAB1, KLHL18, KRT18, KRT24, KRT7, LARP7, LDHB, LEFTY1, LGMN, LIFR, LMO1, LMO7, LY86, MAFA, MAP1B, MARCKS, MARCKSL1, MCUB, MFGE8, MNX1, MOXD1, MRAS, MTSS1, MYL4, MYO3A, NAV2, NBL1, NDRG1, NKX2-5, NOG, NOTO, NSG1, NT5DC2, NTN1, OLFML3, OSBPL8, OTX2, PCBD1, PDCD4, PGA3, PHLDA2, PITX2, PKLR, PLA2G15, PLCXD1, PLPP1, PLXNB2, POMC, POSTN, PRDX1, PRRX1, PRTG, PTGDS, RARB, RBM24, RBPMS2, RDH10, RHOC, RNH1, RP2, SCGN, SDC4, SEMA3D, SEMA3E, SEPTIN11, SERTM1, SFRP2, SHH, SIX1, SLIT3, SMAD6, SMOC1, SMPD3, SNX30, SOX17, SOX21, SPARC, SPOCK1, SPOCK3, SPON1, ST8SIA5, STK38L, TBXT, TF, TFAP2A, TGFB2, THOC7, TIMP3, TMEM132B, TNNI1, TNNT2, TPM4, TRABD2B, TSPAN18, TTC36, TTC9, TUBB3, TUBB6, TWIST1, UCHL1, UQCC5, VSTM2L, WIF1, XPA, YEATS4, ZNF385B

Column: 41467_2023_41384_MOESM4_ESM.xlsx-New_HH10_HH5_UP-BULK_RNASEQ_UP_REGULATED_GENES_REFERENCE_TO_HH5
Caption: from gastrula to end of neurulation. n = 4 biological replicates for samples HH5-HH6, **1**  Supplementary Data 1
Genes (1214): AACS, AADAC, ABHD6, ABR, ABRAXAS1, ACBD7, ACKR2, ACO1, ACTB, ADA2, ADAM33, ADAM8, ADAMTS20, ADAMTSL1, ADCY2, ADGRL4, ADORA1, ADPRH, ADRA1B, ADSL, ADTRP, AFAP1, AFF2, AGA, AGPAT4, AK1, AKAP19, AKR1E2, AKR7L, ALDH4A1, ALG10, ALKBH2, ALLC, ALOX5, ALX4, AMD1, AMER3, AMIGO2, AMN, ANGPTL1, ANKFN1, ANKRD6, ANKRD9, ANO10, ANOS1, ANTXR2, ANXA2, ANXA6, AOPEP, AP1S2, AP3M2, AP3S1, AP4B1, AP5M1, APCDD1, APLN, APOD, APOLD1, AQP1, AQP2, AQP8, ARB2A, ARHGAP25, ARHGAP28, ARHGAP31, ARHGEF3, ARL11, ARL5B, ARMC10, ARMH1, ARPC1A, ASCC1, ASMTL, ASPSCR1, ASS1, ASTN1, ASXL3, ATG10, ATG7, ATP13A2, ATP2A3, ATP6V1G3, AVP, AZIN1, AZIN2, B3GALNT1, B3GAT1, B3GNT9, BAG5, BARHL1, BBS4, BCL2L10, BEST1, BET1L, BHLHE40, BLOC1S6, BMPR1B, BNC2, BNIP1, BOC, BPIFB2, BRD3, BROX, BRSK1, BTD, BTG2, BZW2, C10orf71, C11orf52, C15orf61, C1D, C1QTNF5, C1orf21, C1orf216, C3orf18, C6orf62, C7orf25, C8G, CA12, CABIN1, CABP7, CACNG5, CADPS2, CAMK1G, CAMK2A, CAPN13, CAPN2, CAPSL, CASP2, CASP3, CASQ2, CASZ1, CAV3, CBARP, CBX6, CBY1, CCDC167, CCDC66, CCDC80, CCDC88A, CCDC92, CCDC93, CCL17, CCNJL, CCR5, CD34, CD44, CD82, CDH5, CDH7, CDK10, CDON, CDR2L, CENPI, CENPX, CEP104, CEP112, CEP170, CEP20, CEP68, CEP76, CERCAM, CERS6, CETN3, CFAP20DC, CFAP65, CFAP77, CFAP92, CHAC2, CHEK2, CHORDC1, CHST15, CHST3, CHST6, CHUK, CIAO2B, CIB2, CKAP2, CKB, CLCN4, CLMP, CLN6, CLUL1, CLVS1, CLYBL, CMTM3, CNGA2, CNGA3, CNMD, CNNM2, CNP, CNTD1, CNTN1, CNTN3, CNTN6, COL12A1, COL1A1, COL2A1, COL3A1, COL5A2, COL6A2, COL8A1, COL9A1, COL9A3, COLEC12, COMTD1, COPS2, COPS7B, CORO2B, COTL1, COX17, CPA6, CPE, CPLX3, CPQ, CRELD2, CRHBP, CRIPT, CRMP1, CRNN, CRTAP, CRYAB, CRYBB2, CRYM, CSDC2, CSRNP3, CST3, CTAGE1, CTNNA2, CTSE, CTSS, CTTNBP2NL, CUEDC2, CXCL14, CXCR4, CYB5D2, CYB5R4, CYBC1, CYP1B1, CYP27C1, CYP2D6, CYTL1, CZIB, DACT2, DAGLA, DBNDD1, DCAKD, DCK, DCLK2, DCN, DCTN4, DCX, DDIT4, DDR1, DDX31, DENND10, DENND2B, DENR, DERA, DIABLO, DIP2C, DIPK1A, DIPK1C, DIPK2A, DIPK2B, DISP1, DISP3, DIXDC1, DMBX1, DMRT3, DMTF1, DNAAF11, DNAAF4, DNAAF6, DNAI7, DNAJA2, DNAJB13, DNAJB6, DNAJC12, DNAJC28, DNASE2B, DNM1, DOC2B, DOCK8, DPH6, DPP6, DPYSL2, DPYSL4, DRAXIN, DRC8, DRC9, DRD4, DRP2, DTD2, DUSP15, DUSP26, DUT, DYNC2I2, DYNC2LI1, DYNLRB2, DYNLT1, DYNLT2, EBF2, ECRG4, EDA2R, EDNRA, EEF1A2, EEF1AKMT1, EFCAB5, EFHC1, EFHD1, EFHD2, EFR3B, EGFL7, EIF3E, EIF3L, EIF4A2, EIF4H, ELFN1, ELL2, ELMOD1, ELP4, ELP6, EMP2, EMX2, EN1, EN2, ENC1, ENO2, ENTPD5, EPCIP, EPHA7, EPHB6, ERG, ERMN, ERP27, ESM1, ETFRF1, ETV7, EVC, EXD1, EXD3, EXOC5, EXOG, F13A1, FABP5, FABP7, FAF1, FAIM2, FAM107B, FAM110B, FAM120B, FAM149A, FAM163A, FAM163B, FAM169A, FAM181B, FAM20C, FAM217B, FAM234B, FAM53A, FAP, FASTKD1, FBXL16, FBXL5, FBXL8, FDXACB1, FGD3, FHL3, FHOD3, FIGN, FIGNL2, FKBP10, FKBP11, FLRT3, FMN1, FMO3, FN3KRP, FOXD1, FOXD3, FOXL2, FOXN1, FREM1, FRY, FSBP, FSCN1, FUT8, FYN, FZD1, FZD10, FZD3, G6PC2, GABRG2, GAL, GAL3ST1, GALM, GALNT18, GALNT6, GANC, GAPDH, GATD1, GATM, GBE1, GBGT1, GCNT4, GCNT7, GDI1, GDPD4, GEMIN8, GFM2, GFPT2, GFRA1, GGH, GIP, GJC3, GKAP1, GLI3, GLIPR2, GLIS3, GLO1, GLRX, GMPR2, GNAO1, GNB3, GNB5, GNG12, GNG4, GNPDA2, GPA33, GPER1, GPHRA, GPI, GPM6A, GPM6B, GPR137B, GPR20, GPR85, GPX7, GPX8, GREB1, GREM2, GRHPR, GRIFIN, GRIK2, GRM3, GRM4, GSC2, GSTCD, GTF2A2, GTF2B, GTF3A, GTF3C6, GTSF1, GUCD1, GUCY1A1, GULP1, GYPC, H2AZ1, H3-4, H3C10, HAPLN2, HAPLN3, HAT1, HBS1L, HDHD2, HELQ, HEMK1, HEMK2, HES5, HES6, HEY1, HEYL, HHAT, HIBCH, HID1, HINT2, HK2, HP1BP3, HPCAL1, HPCAL4, HS1BP3, HS3ST6, HSF2BP, HSPA8, HSPBAP1, HTR2B, HVCN1, IDH1, IDS, IFT54, IGDCC3, IGF1R, IGFBP7, IL17REL, IL1B, IL1RAPL2, INSIG2, INTS14, IRAG1, IRAK1BP1, IRF8, IRX1, ITGA8, ITGA9, ITGB3, ITGBL1, JADE1, JAG1, JAG2, JAM2, JHY, JPT1, KATNAL1, KCNB2, KCND3, KCNE3, KCNH6, KCNJ2, KCNK10, KCNK3, KCNMB4, KCTD4, KDELR2, KDELR3, KDM8, KIFBP, KLF13, KLHDC8A, KLHL14, KLHL23, KLHL27, KLHL35, KLHL36, KLHL4, KLHL5, KLHL6, KPNA2, KREMEN1, KRT12, KRT13, KRT222, KRT40, LAMA4, LDB2, LDHA, LDHB, LEUTX, LFNG, LHX9, LIMD2, LINGO3, LINS1, LIPG, LIPT2, LIX1, LMO2, LMO3, LMO4, LMX1B, LNP1, LOXL3, LPAR4, LRBA, LRMDA, LRP11, LRP2BP, LRP8, LRRC17, LRRC23, LRRC28, LRRC38, LRRC45, LRRC4C, LRRC74B, LRRN3, LTBP1, LUM, LYPLAL1, M1AP, MAB21L2, MAB21L4, MACROH2A1, MAEA, MAGI2, MALL, MAN2C1, MANEAL, MANSC4, MAP1A, MAP3K4, MAPDA, MAPK10, MAPK3, MAPRE2, MAPT, MARCO, MARS2, MAT2B, MATCAP2, MATN1, MATN4, MBNL1, MBTPS2, MC5R, MCUR1, MDFI, MDFIC, MEAK7, MED21, MED30, MEF2C, METAP1D, METTL18, METTL21A, METTL23, METTL2B, MEX3B, MFAP2, MFAP5, MFSD11, MGP, MGST2, MIPEP, MLC1, MLLT11, MLLT6, MLYCD, MMD, MMP16, MMP2, MOB4, MOCS2, MOGAT1, MOXD1, MPG, MPST, MRPS11, MRPS17, MRPS27, MRPS33, MSANTD1, MSI2, MSN, MSX1, MTAP, MTERF2, MTR, MXRA8, MYC, MYCT1, MYLK, MZT1, NABP1, NALCN, NAPB, NBEAL1, NCALD, NCAN, NCKIPSD, NCMAP, NDEL1, NDNF, NDUFA10, NDUFAF7, NECAB2, NECAP2, NEK8, NEMP2, NENF, NETO1, NETO2, NEU4, NFYB, NHLRC3, NICOL1, NINJ2, NKAIN3, NKD1, NKIRAS1, NKX6-2, NLE1, NLGN1, NMB, NMD3, NMNAT2, NMT2, NOG, NOL4L, NOX3, NPFFR2, NPRL3, NPS, NQO2, NR2F1, NR2F2, NR6A1, NRARP, NREP, NRIP1, NRIP3, NRP2, NRSN1, NRXN1, NSG2, NSMAF, NSMCE1, NSMCE2, NTAN1, NTF3, NTPCR, NUAK2, NUB1, NUDT13, NUDT5, NXNL1, NXPH2, OAF, OARD1, OAT, OBI1, ODAD2, ODF2L, OGFOD2, OLAH, OLFM1, OLFML3, OPCML, OPRM1, OPTC, OR51E2, OSBPL5, OSCP1, OSTF1, OTOGL, OTULIN, OXLD1, P2RX3, P2RX4, P2RX6, P4HA1, P4HA2, PACC1, PADI3, PAFAH2, PAM, PANK2, PAPSS1, PAPSS2, PAQR7, PARVA, PAX2, PAX3, PAX5, PAX6, PAX7, PCDH10, PCDH12, PCDH18, PCDH8, PCDHGC3, PCID2, PCMT1, PCOLCE2, PCP4, PDCD5, PDE1C, PDE5A, PDE6D, PDE6G, PDE6H, PDE9A, PDZRN3, PELI2, PFKFB2, PFKFB3, PFKP, PFN4, PGM2L1, PHKA2, PHLDA1, PHLDA2, PHTF1, PHYHIPL, PICK1, PIGB, PIGF, PITX1, PLA2G10, PLA2G2E, PLA2R1, PLAGL1, PLAT, PLEKHO1, PLEKHS1, PLK2, PLLP, PLN, PLOD1, PLP1, PLPPR1, PLSCR1, PLXND1, PMP22, PNPO, PODXL, POGLUT3, POLDIP3, POLE2, POLR2B, POLR3H, POP4, POP5, PPA2, PPCDC, PPDPF, PPM1F, PPM1J, PPM1L, PPP1R1C, PPP1R9A, PPP2R3C, PPP6R2, PRCP, PRDM12, PRDM8, PRDX1, PRELID3A, PRELP, PREP, PREX2, PRIMPOL, PRKAR1B, PRKD3, PRLR, PRMT3, PRMT8, PRPF6, PRR5L, PRRG3, PRTFDC1, PRTG, PRUNE2, PRXL2A, PSCA, PSPH, PTBP2, PTN, PTP4A1, PTPDC1, PTPN4, PTPN5, PTPRD, PTPRN2, PTPRR, PTPRU, PTPRZ1, PTS, PUS7L, PWP1, PXK, PXMP4, PXYLP1, PYGO1, PYROXD1, RAB11B, RAB29, RAB36, RAB4A, RAB7B, RAB9A, RAC2, RAC3, RACGAP1, RAD1, RAD51B, RAE1, RAG2, RAMP1, RASD1, RASD2, RASGRP3, RASL11B, RASSF2, RASSF5, RBMS3, RBPJL, RCAN3, RCBTB1, RDH14, REC114, REEP1, REEP2, REXO2, RFESD, RFNG, RFTN2, RFX4, RFXANK, RGCC, RGR, RGS10, RGS17, RGS2, RHCE, RHOB, RHOBTB3, RHOQ, RIC3, RIMOC1, RIPK1, RIPPLY3, RLBP1, RMP64, RNASEL, RND1, RNF139, RNF14, RNF141, RNF146, RNF2, RNF24, RPA3, RPE65, RPL10A, RPL11, RPL12, RPL17, RPL39L, RPL7L1, RPLP0, RPP30, RPS17, RPS20, RRAGD, RRM2, RSPO1, RSPO2, RSRP1, RTN1, RTN4R, RWDD2B, RXRG, S1PR1, SACK1A, SACS, SATB1, SAXO6, SCARF2, SCIN, SCN3B, SCOC, SCUBE2, SDC2, SDC3, SDCBP, SEC14L1, SEMA3D, SEPTIN3, SERPINE2, SERPINF1, SETD7, SFXN1, SGCB, SGCD, SH3BGRL, SHLD1, SHLD2, SIAH3, SIM1, SIRT5, SLC13A3, SLC16A14, SLC16A2, SLC16A3, SLC16A5, SLC1A7, SLC22A7, SLC25A24, SLC27A1, SLC2A10, SLC35A1, SLC35A5, SLC35D1, SLC35E2B, SLC35F1, SLC35F2, SLC35G2, SLC35H1, SLC38A8, SLC41A1, SLC43A3, SLC45A2, SLC45A3, SLC45A4, SLC6A13, SLC6A15, SLC9A9, SMIM15, SMIM18, SMIM3, SMKR1, SMOC2, SMPD3, SMYD2, SNAI2, SNED1, SNRPB2, SNTN, SNX8, SOCS4, SORBS2, SOST, SOX1, SOX10, SOX18, SOX5, SOX8, SOX9, SP8, SPACA9, SPAG6, SPATA7, SPIDR, SPINK4, SPNS3, SPOP, SPRED1, SPRY1, SRD5A2, SRR, SS18L1, SSPN, ST3GAL6, ST6GAL1, ST6GALNAC3, ST7L, ST8SIA1, ST8SIA6, STARD3NL, STEEP1, STK32A, STMN1, STMN3, STON1, STRA6, STRADB, STRAP, STRIP2, STX3, SUFU, SUMO2, SUN1, SV2B, SVIP, SVOP, SVOPL, TAB1, TAF1A, TAFA1, TAFA3, TAL2, TANGO6, TAX1BP3, TBC1D13, TBC1D24, TBC1D2B, TBX22, TCEANC, TCFL5, TCIM, TCTN1, TCTN2, TEAD4, TEK, TENM2, TENM4, TF, TFAP2B, TFAP2D, TFPI, THNSL1, THYN1, TIMMDC1, TIMP4, TLE1, TM2D1, TM4SF18, TMCO1, TMCO4, TMEM108, TMEM119, TMEM123, TMEM132C, TMEM17, TMEM18, TMEM204, TMEM230, TMEM242, TMEM243, TMEM26, TMEM260, TMEM35A, TMEM35B, TMEM45A, TMEM9, TMEM97, TNFAIP2, TNFRSF19, TNS3, TOR2A, TOX, TOX3, TP63, TPD52L1, TPI1, TPK1, TPRG1L, TPRKB, TPT1, TRABD2A, TRAK1, TRAM2, TRAPPC2, TRIAP1, TRIM29, TRMT61A, TRMT9B, TSEN15, TSEN2, TSEN54, TSNARE1, TSPO2, TTLL9, TUBA1A, TUBA1C, TUBB2B, TUBB3, TUBD1, TUBGCP2, TUBGCP4, TWF1, TWIST2, TXNL4B, TXNRD1, TYR, TYW2, UBE2D1, UBE3D, UBXN2A, UBXN2B, UCKL1, UFD1, UFSP2, UGP2, UNC5C, UNC80, UPP1, URM1, USB1, USP31, VEGFC, VEGFD, VILL, VIM, VIPR1, VPS45, VRK2, WASHC1, WDHD1, WDR25, WFDC1, WIF1, WIPF1, WNT1, WNT2B, WNT3, WNT3A, WNT4, WNT6, WNT7A, WNT7B, WNT8B, WSB1, WT1, XKR5, XPNPEP3, XPOT, XRCC2, XRCC4, YAE1, ZBTB20, ZBTB32, ZBTB33, ZBTB40, ZC4H2, ZEB1, ZFHX4, ZFP92, ZIC1, ZIC5, ZMAT2, ZMAT5, ZMYND11, ZMYND12, ZNF385C, ZNF410, ZNF438, ZNF488, ZNF518B, ZNF521, ZNF639, ZNF706, ZNF804A, ZNG1A

Column: 41467_2023_41384_MOESM7_ESM.xlsx-Sheet1-Unnamed_1
Caption: of pluripotency genes during ectoderm development, we subclustered the ectodermal cells (Fig. 3e). Nanog, PouV/Oct**4**  Supplementary Data 4
Genes (7): CLDN3, DLX5, MSX1, SIX1, SMAD1, SNAI2, SP5

Column: 41467_2023_41384_MOESM7_ESM.xlsx-Sheet1-Unnamed_5
Caption: of pluripotency genes during ectoderm development, we subclustered the ectodermal cells (Fig. 3e). Nanog, PouV/Oct**4**  Supplementary Data 4
Genes (5): FABP7, HES5, LMO1, MYCN, SOX21

Column: 41467_2023_41384_MOESM7_ESM.xlsx-Sheet1-Unnamed_10; 41467_2023_41384_MOESM7_ESM.xlsx-Sheet1-Unnamed_25; 41467_2023_41384_MOESM7_ESM.xlsx-Sheet1-Unnamed_40; 41467_2023_41384_MOESM7_ESM.xlsx-Sheet1-Unnamed_55
Caption: of pluripotency genes during ectoderm development, we subclustered the ectodermal cells (Fig. 3e). Nanog, PouV/Oct**4**  Supplementary Data 4
Genes (13): CLDN3, DLX5, FABP7, HES5, LMO1, MSX1, MYCN, NES, SIX1, SMAD1, SNAI2, SOX21, SP5

Column: 41467_2023_41384_MOESM5_ESM.xlsx-New_HH10_HH5_DOWN-BULK_RNASEQ_DOWN_REGULATED_GENES_REFERENCE_TO_HH5
Caption: b Similarly, pan-ectodermal stem cells co-express pluripotency genes together with the respective non-neural ectoderm (Tfap**2**)  Supplementary Data 2
Genes (1794): A1CF, A4GALT, ABCA1, ABCA2, ABCA4, ABCC5, ABCC9, ABCD2, ABCD4, ABHD3, ABLIM2, ABRA, ACACA, ACE2, ACKR3, ACKR5, ACSBG1, ACSF2, ACSL5, ACTC1, ACTR5, ADAM12, ADAM19, ADAM32, ADAMTS17, ADAMTS7, ADAMTS9, ADCY6, ADCYAP1, ADCYAP1R1, ADD3, ADGRA3, ADGRB3, ADGRG1, ADH1C, ADNP2, ADORA2A, ADRB1, ADSS1, AFAP1L2, AFDN, AFF1, AFF3, AFF4, AFG3L2, AGAP1, AGBL1, AGMO, AGPAT3, AGR2, AGRN, AGRP, AGT, AGXT2, AHCYL2, AIF1L, AIFM3, AIG1, AKAP8L, AKR1B10, AKR1D1, ALDH1A1, ALDH1A2, ALDH1A3, ALDOB, ALPK3, ALS2CL, ALX1, AMBP, AMN1, AMPD2, AMPD3, AMY1A, AMY2A, ANGPT2, ANK1, ANK2, ANK3, ANKDD1B, ANKLE2, ANKRD2, ANKRD50, ANKS1B, ANO3, ANO6, ANPEP, ANXA7, AP1M1, AP1S3, APAF1, APBB1IP, APC, APELA, APLNR, APLP2, APOA1, APOC3, APOH, AQP5, AREG, ARF6, ARFGEF2, ARFIP2, ARHGAP1, ARHGAP22, ARHGAP24, ARHGAP26, ARHGAP35, ARHGAP39, ARHGAP44, ARHGAP6, ARHGAP8, ARHGEF11, ARHGEF38, ARHGEF6, ARID2, ARID3A, ARID3B, ARID5B, ARIH1, ARL15, ARMC1, ARRDC1, ARRDC4, ARSJ, ASB18, ASB7, ASPHD2, ASPNAT, ASTL, ASTN2, ATAD3A, ATF3, ATG14, ATG2B, ATP10B, ATP11C, ATP12A, ATP13A4, ATP1B1, ATP1B4, ATP2B1, ATP2B4, ATP6V0C, ATP8B1, ATP9A, ATXN7L3, AVPR1A, AWAT1, AXIN1, AXL, B2M, B3GALT5, B3GAT2, B3GNT2, B3GNT3, B3GNT7, B4GALT7, BAALC, BAAT, BACH1, BACH2, BAG2, BAIAP2L1, BAMBI, BANK1, BARX2, BATF3, BBOF1, BCL11A, BCL2L1, BCL2L11, BCOR, BDNF, BEND7, BEST4, BHLHE22, BICD1, BICD2, BICDL1, BIN1, BIN3, BIRC7, BLVRA, BMF, BMI1, BMP10, BMP2, BMP3, BMP4, BMP5, BRD2, BRINP1, BRPF3, BSPRY, BTBD19, BTBD6, C15orf62, C1QBP, C1QL1, C1QL3, C1QTNF12, C1orf115, C1orf159, C1orf210, C2CD2, C3orf70, C4A, C6orf132, C8orf88, CA5B, CA8, CAAP1, CACFD1, CACNA1B, CACNA1E, CACNA2D2, CACNB2, CACNB4, CACNG3, CADM2, CALCA, CALHM1, CALHM5, CALU, CAMK1D, CAP2, CAPRIN2, CAPS2, CARMIL3, CASKIN2, CASP7, CASTOR1, CAV2, CBFA2T2, CBFA2T3, CBL, CBLB, CBLN1, CBLN2, CBLN3, CCDC125, CCDC43, CCDC85C, CCDC88C, CCK, CCN1, CCN4, CCNA1, CCNE1, CCNL1, CCNT1, CCNYL1, CCR10, CCR6, CCR7, CCSAP, CCSER1, CD109, CD24, CD247, CD2AP, CD300LG, CD74, CD83, CDC37, CDC42EP3, CDC6, CDCA7L, CDCP1, CDH1, CDH10, CDH11, CDH13, CDH20, CDH4, CDH9, CDK12, CDK3, CDK5RAP3, CDK6, CDX1, CDX2, CDX4, CECR2, CEP131, CER1, CFAP44, CFC1, CFTR, CGN, CGNL1, CHADL, CHCHD10, CHD5, CHGA, CHIC1, CHMP1B, CHMP2A, CHMP4C, CHRD, CHRDL1, CHRM4, CHRM5, CHRNA10, CHRNA4, CHRNA9, CHST11, CHST9, CIDEC, CITED4, CKMT1B, CLBA1, CLCF1, CLDN1, CLDN10, CLDN18, CLDN19, CLDN2, CLDN3, CLEC16A, CLIC6, CLK2, CLMN, CLUH, CMIP, CMTM4, CMTM6, CNKSR1, CNKSR2, CNNM1, CNTN2, CNTN4, COBL, COBLL1, COL13A1, COL14A1, COL18A1, COL4A2, CORO1B, CORO2A, CPEB4, CPLX1, CPN1, CPNE4, CRACD, CREB3L2, CREB3L3, CREBBP, CREG2, CRHR1, CRIP2, CRLF1, CRYBA1, CRYBG2, CSF3, CSNK2A2, CSRP1, CSTA, CTDP1, CTDSPL2, CTNNA3, CTSB, CTSH, CUL4A, CUX2, CXCL12, CYB561, CYBB, CYP11A1, CYP17A1, CYP1A1, CYP1A2, CYP26A1, CYP2R1, CYP3A4, CYP7B1, CYYR1, DACH1, DACT1, DAG1, DAPK1, DAZAP1, DAZAP2, DAZL, DBN1, DBX2, DCAF15, DCAF5, DCBLD1, DCDC2, DCLK3, DDAH1, DDC, DDO, DDX10, DDX4, DEDD, DEK, DES, DFFA, DGKZ, DHCR24, DHDH, DHRS3, DHRS9, DIAPH2, DIAPH3, DIRAS2, DISC1, DLG5, DLX2, DLX5, DMP1, DMRT1, DMRTB1, DNAAF9, DNAJA3, DNAJC22, DNAJC30, DNAJC5, DNAJC6, DNM2, DNMT3B, DOCK9, DPEP1, DPF3, DPP10, DPYS, DPYSL5, DRAM1, DRD5, DSG2, DSP, DTNA, DTX3L, DUSP6, DVL1, DYNC1I1, E2F8, EAF2, EBF3, EBF4, ECHS1, EDA, EDC4, EDEM3, EDNRB, EEF2K, EEIG1, EFCAB11, EFNB2, EGFR, EGR3, EHD4, EHF, EHMT1, EIF1, EIF4B, EIF4EBP2, EIF4G1, ELAPOR1, ELF3, ELMO1, ELOVL7, EMB, EMILIN2, EML3, EML4, EML6, ENAH, ENHO, ENPEP, ENPP2, ENPP3, ENPP6, ENTPD1, ENTPD8, ENTREP2, EOMES, EPAS1, EPB41L3, EPB41L4A, EPC2, EPHA1, EPHA5, EPHX4, EPN3, ERBB3, ERC2, EREG, ESCO2, ESPNL, ESRP1, ESRP2, ESRRG, ESYT3, ETNK1, ETNPPL, ETV3, ETV5, ETV6, EVA1C, EVX1, EXOC6B, EZR, F2, F2RL1, F3, F5, FA2H, FAAP100, FADS6, FAH, FAM107A, FAM110C, FAM124A, FAM184B, FAM193B, FAM20A, FAM222B, FAM237B, FAM3B, FASTK, FAXC, FBN2, FBP1, FBXL17, FBXO32, FBXO34, FBXO46, FBXO8, FERMT1, FEZF2, FGA, FGB, FGD6, FGF1, FGF12, FGF19, FGFR2, FGFR3, FGFR4, FGFRL1, FGG, FHIP1B, FHL1, FHL2, FHOD1, FIBIN, FILIP1, FJX1, FLNB, FLVCR2, FMNL1, FN1, FNBP1, FNDC4, FOLR1, FOSL2, FOXA1, FOXA2, FOXC2, FOXG1, FOXJ1, FOXN3, FOXO1, FOXP4, FST, FSTL4, FSTL5, FTCD, FUT7, FXYD2, FZD7, G0S2, G6PC3, GABBR2, GABRA1, GABRA2, GABRA6, GABRB2, GABRR2, GAD1, GAD2, GALNT12, GALNT7, GALNT9, GALNTL6, GALR1, GAREM1, GAS2, GAS6, GATA2, GATA3, GATA4, GATA5, GATA6, GATAD2B, GBX2, GC, GCC1, GCGR, GCHFR, GCK, GDA, GDF3, GDF5, GDPD1, GEM, GFI1, GFRA3, GHRH, GIGYF2, GIPC2, GJA1, GJA4, GJB1, GJB2, GJB5, GJB6, GK5, GLP1R, GLP2R, GLRA1, GLRX5, GLTP, GLUL, GMEB2, GMIP, GNAT2, GNAZ, GNB4, GNPTAB, GNRHR, GOLIM4, GOLPH3L, GOLT1A, GPAT3, GPATCH4, GPATCH8, GPC3, GPR12, GPR139, GPR146, GPR37L1, GPR39, GPRC5C, GRAMD1C, GREB1L, GREM1, GRHL3, GRIA2, GRID1, GRIN3A, GRK2, GRK3, GRK4, GRN, GRSF1, GRTP1, GSC, GSE1, GSK3B, GSS, GSTT1, GTF2A1, GTF3C1, GUCA1C, GUCY2C, GYS1, GYS2, HAND1, HAND2, HAPLN1, HAS2, HAS3, HBEGF, HCLS1, HCRT, HECW1, HECW2, HESX1, HEXIM1, HGD, HHEX, HHIP, HIF3A, HIP1R, HIPK1, HIVEP1, HLX, HMCN1, HMGB1, HNF1A, HNF1B, HNF4A, HNRNPAB, HNRNPM, HNRNPU, HOGA1, HOMER2, HOOK3, HOPX, HOXA1, HOXA11, HOXA13, HOXA2, HOXA3, HOXA4, HOXA5, HOXA7, HOXA9, HOXB1, HOXB2, HOXB3, HOXB4, HOXB5, HOXB7, HOXD13, HPGD, HPSE2, HS3ST1, HS3ST4, HS3ST5, HS6ST1, HS6ST2, HSD17B2, HSD17B7, HSPB1, HSPB7, HSPG2, HTR1B, HTR1E, HTR2C, HTR6, HTRA1, HTRA3, HUNK, HYAL1, ICA1, IFI30, IFIT5, IFITM5, IFT172, IGFALS, IGFBP2, IGFBP3, IGFBP4, IGFBP5, IGSF1, IGSF11, IGSF3, IGSF5, IGSF9B, IKBKE, IL10RB, IL13RA1, IL1RAP, IL1RAPL1, IL2RG, IL4, IL4I1, ILDR1, ILF3, ING2, ING5, INPP4B, INSRR, INTS3, IPMK, IQGAP3, IRF4, IRF6, IRF7, IRX3, IRX6, ISL1, ISM1, ISYNA1, ITGA4, ITGA6, ITGA7, ITGB1BP2, ITGB2, ITIH2, ITM2C, ITPKB, ITPR2, ITSN1, JADE2, JADE3, JARID2, JCAD, JCHAIN, JDP2, JMY, JPH1, KALRN, KANSL1, KANSL3, KAT2B, KAZALD1, KCNA10, KCNA5, KCNAB1, KCNB1, KCND2, KCNG2, KCNIP2, KCNJ13, KCNJ16, KCNJ3, KCNJ4, KCNK15, KCNK17, KCNK5, KCNMA1, KCNN3, KCNQ1, KCNQ5, KCNS2, KCNV1, KCTD17, KCTD8, KDF1, KDM5B, KHDRBS2, KHK, KIAA0319, KIAA0930, KIAA1217, KIF13A, KIF26A, KIF26B, KIT, KITLG, KLF15, KLF3, KLF4, KLF5, KLHL1, KLHL3, KLHL31, KLHL32, KMO, KMT2D, KPNA7, KPTN, KRT17, KRT18, KRT19, KRT7, KYNU, LAMA1, LAMB3, LAMP5, LAPTM4B, LARP1, LARP7, LBX2, LCA5L, LCAT, LCT, LEMD3, LETM1, LGALS2, LHFPL2, LHX1, LHX3, LHX5, LIFR, LIMK1, LIMK2, LIN28A, LITAF, LLGL2, LMCD1, LMO1, LMO7, LMOD1, LOXL1, LPAR3, LPAR6, LPIN2, LPL, LPP, LRCH1, LRCH2, LRIG3, LRP2, LRP5, LRR1, LRRC1, LRRC31, LRRC3B, LRRC43, LRRC75A, LRRN4, LRRTM4, LRTOMT, LTBP2, LYPD1, LZTS1, MACC1, MAEL, MAFK, MAGI1, MAL2, MAMDC4, MAN1A1, MAP1S, MAP2K7, MAP3K1, MAP3K21, MAP3K5, MAP3K6, MAP3K7, MAP3K8, MAP3K9, MAP6, MAP7, MAP7D2, MAPK13, MAPKAP1, MAPKAPK2, MAPKAPK3, MARCHF11, MARCHF3, MARCHF4, MARVELD3, MB21D2, MBOAT1, MBP, MCAM, MCOLN2, MCRIP2, MCTP2, MCU, MDM2, MED1, MEF2D, MEGF11, MEI4, MEIS2, MELTF, MEOX1, MESP1, MET, METAP2, METRNL, METTL3, MEX3A, MFGE8, MFN2, MGARP, MGAT4A, MIB2, MICAL1, MICAL2, MICAL3, MICU2, MINDY1, MIOX, MITF, MIXL1, MLLT3, MLPH, MME, MMP15, MN1, MNAT1, MNT, MNX1, MOB1A, MOB2, MOGAT2, MOV10L1, MPP2, MPPED2, MPRIP, MPZL3, MROH1, MRPL12, MSGN1, MSL2, MSS51, MST1, MSX2, MTTP, MTUS1, MUSK, MYBPC1, MYBPHL, MYCBP2, MYEF2, MYH7, MYH7B, MYH9, MYL10, MYL2, MYL3, MYL6, MYL9, MYO18A, MYO1A, MYO1E, MYO1F, MYO1H, MYO3B, MYO6, MYOCD, MYOD1, NAA30, NAGA, NAGLU, NANOG, NAPRT, NAV2, NBAS, NBEAL2, NCOA2, NCOA3, NCOR2, NDRG1, NECTIN3, NEDD9, NELL1, NET1, NEURL1, NEXMIF, NEXN, NFATC2, NFKB1, NFKBIA, NFKBIZ, NFS1, NFX1, NHERF4, NHSL2, NHSL3, NIBAN1, NIPAL1, NIPAL4, NIT1, NKAIN2, NKX2-1, NKX2-2, NKX2-3, NKX2-5, NKX2-6, NKX6-1, NLGN2, NLRX1, NMS, NMU, NOP53, NOS1, NOS2, NOS3, NOXA1, NOXO1, NPBWR1, NPHP4, NPPA, NPR2, NPR3, NPTX1, NPY, NR2E3, NR2F6, NR3C1, NR5A1, NR5A2, NRF1, NRP1, NRTN, NSUN7, NT5DC2, NT5DC3, NT5DC4, NTN1, NTN3, NTNG1, NTS, NUMA1, NXNL2, NXPH1, NXPH3, OASL, OCLN, OLFM3, OLFM4, OLFML2B, OPA1, OPA3, OPRK1, OSBP, OSBPL10, OSBPL6, OSBPL8, OTOP1, OTOP2, OTUD7A, OVOL2, OXR1, P2RY4, P3H2, P4HA3, PABIR2, PACSIN1, PAK4, PAK5, PALS1, PANX2, PARD3, PARD6B, PARG, PARP9, PATJ, PATL1, PATL2, PAWR, PAX1, PCBD1, PCDH1, PCDH17, PCK2, PCSK2, PCSK5, PDE4D, PDGFA, PDGFC, PDGFD, PDGFRA, PDGFRB, PDHX, PDZD2, PDZK1IP1, PEAK1, PEX26, PEX5L, PGA3, PGAP1, PGAP3, PGC, PGLYRP2, PGM1, PGR, PHACTR2, PHACTR3, PHC1, PHF12, PHLDB2, PHLPP1, PI4K2B, PIK3AP1, PIK3CB, PIK3R1, PIK3R5, PIP5K1B, PIP5K1C, PKD2, PKDCC, PKIB, PKIG, PKP2, PLA1A, PLA2G12B, PLA2G15, PLAC8, PLAC8L1, PLCG2, PLCH1, PLCH2, PLCL2, PLCXD1, PLD5, PLEK2, PLEKHA2, PLEKHA3, PLEKHA5, PLEKHM1, PLEKHM3, PLEKHN1, PLPP1, PLPP2, PLPP4, PLS1, PLXNA1, PMEPA1, PNRC1, POF1B, POGLUT2, POPDC1, POU2F1, POU2F3, PPARGC1A, PPCS, PPEF2, PPFIBP1, PPIB, PPL, PPM1B, PPM1G, PPOX, PPP1R10, PPP1R12B, PPP1R12C, PPP1R13B, PPP1R16B, PPP1R3B, PPP2R2C, PPP2R5C, PPP3CC, PPP4R2, PPP4R3A, PPP4R4, PPRC1, PRDM1, PRDM11, PRDM14, PRICKLE2, PRKAB2, PRKAR2B, PRKG2, PRLH, PROC, PROCR, PROK1, PROS1, PROZ, PRPS2, PRRC2C, PRSS12, PSTPIP1, PTBP3, PTCH2, PTCHD1, PTGER4, PTGR3, PTGS1, PTHLH, PTK2, PTK2B, PTPN14, PTPN6, PTPRG, PTPRJ, PTPRK, PTPRM, PTPRN, PTPRT, PTX3, PURG, PVALB, PWWP2A, PYGL, QSER1, QSOX1, QSOX2, R3HDML, RAB12, RAB19, RAB26, RAB37, RAB3A, RABL6, RAI14, RALBP1, RALGAPA1, RAMP3, RAP1GAP2, RAPGEF3, RAPGEF5, RARA, RARB, RARRES1, RASAL2, RASGEF1C, RASGRP1, RASL10A, RASSF10, RASSF3, RASSF9, RBBP6, RBBP8NL, RBM24, RBM33, RBM46, RBM47, RBMS2, RBPMS, RBPMS2, RCAN1, RDH10, REEP6, REG4, RELN, REPS2, RERG, RERGL, REV1, RFTN1, RFX2, RFX6, RFX7, RFXAP, RGMA, RGN, RGS20, RGS8, RHOF, RHOV, RIBC2, RIF1, RILP, RIMS2, RIPK2, RMDN3, RND2, RNF111, RNF128, RNF138, RNF150, RNF152, RNF19A, RNF208, RNF214, RNF44, RNLS, RNPC3, RNPEP, ROBO2, ROCK1, ROR2, RPIA, RPP25, RPS6KA5, RPTOR, RRAGB, RRBP1, RSBN1L, RSPO3, RUBCNL, RUNX1T1, RUNX2, S1PR2, S1PR3, SACK1C, SACK1F, SACK1G, SACK1H, SALL1, SALL4, SAMD10, SAMD11, SAMD12, SAMD14, SAMHD1, SAP130, SAP30L, SBF1, SCG2, SCML2, SCN4A, SCN4B, SCN5A, SCNN1B, SCNN1G, SCRN1, SCTR, SDCBP2, SDK2, SEC63, SELENOO, SEMA3A, SEMA3B, SEMA4G, SEMA5A, SEMA6A, SEPTIN9, SERINC5, SERPINF2, SERPINI1, SERTM1, SETD2, SETD5, SFRP1, SFRP5, SGCZ, SGK1, SGK2, SGK3, SGMS1, SGMS2, SGPL1, SH2D6, SH3BGRL2, SH3D19, SH3RF3, SH3TC1, SH3YL1, SHE, SHISA2, SHISAL2A, SHKBP1, SHMT1, SIGIRR, SIK1, SIK2, SIK3, SIRT7, SIX1, SIX3, SIX4, SKAP1, SKAP2, SKI, SKIL, SLBP, SLC10A4, SLC11A2, SLC12A2, SLC15A1, SLC16A10, SLC16A12, SLC16A13, SLC17A6, SLC1A3, SLC22A16, SLC22A23, SLC23A1, SLC24A4, SLC25A11, SLC25A22, SLC25A4, SLC28A3, SLC29A3, SLC29A4, SLC2A14, SLC2A2, SLC2A5, SLC2A9, SLC30A10, SLC34A1, SLC34A2, SLC35D3, SLC35D4, SLC35E3, SLC35F3, SLC39A8, SLC3A1, SLC44A1, SLC44A2, SLC4A10, SLC4A5, SLC5A1, SLC5A10, SLC5A12, SLC60A2, SLC6A1, SLC6A18, SLC6A5, SLC6A6, SLC6A7, SLC7A10, SLC9A3, SLC9A7, SLCO2B1, SLITRK1, SLITRK2, SLITRK3, SMAD6, SMAD9, SMAGP, SMARCA4, SMARCA5, SMARCC1, SMTN, SMURF1, SMURF2, SMYD1, SNCB, SNTA1, SNTB1, SORCS2, SORCS3, SORT1, SOS2, SOX11, SOX13, SOX14, SOX17, SOX21, SP1, SPAM1, SPINK5, SPOCK3, SPON1, SPP1, SPSB4, SPTBN1, SPTSSB, SPTY2D1, SQSTM1, SRF, SRRM1, SRXN1, SSBP2, SSBP4, SSH2, SST, SSTR5, ST14, ST3GAL1, ST6GAL2, ST6GALNAC1, STARD3, STIM1, STK10, STK17A, STK26, STK35, STX11, STX19, STYK1, SUCNR1, SUCO, SULF1, SULT6B1, SUSD3, SUSD6, SVEP1, SYCE3, SYK, SYNC, SYNGR3, SYNJ2, SYPL1, SYT13, SYT2, SYT7, SYT8, SYTL1, SYTL4, TAC1, TACR1, TAF6, TAF6L, TANC2, TAPBP, TAPBPL, TBC1D12, TBC1D14, TBCC, TBR1, TBX1, TBX19, TBX2, TBX20, TBX3, TBX5, TBX6, TBXA2R, TBXAS1, TBXT, TCEA3, TCERG1L, TCF15, TCF20, TCF21, TCF7, TCF7L2, TCN2, TDRD5, TDRD9, TDRP, TEAD1, TEAD3, TEKT3, TENM1, TENT5C, TEPSIN, TESK2, TEX12, TFAM, TFAP2C, TFF2, TGFB1, TGFBI, TGFBR1, TGIF1, TGM2, TGM4, TGS1, THRA, THSD4, THY1, TIAM1, TICRR, TIMM21, TIMM50, TIPARP, TIPE3, TJP2, TJP3, TLE3, TLK2, TLL1, TLR4, TMC5, TMC7, TMED3, TMED7, TMEFF2, TMEM11, TMEM125, TMEM127, TMEM132A, TMEM158, TMEM163, TMEM164, TMEM165, TMEM181, TMEM184A, TMEM196, TMEM200A, TMEM255A, TMEM37, TMEM51, TMEM63B, TMEM64, TMEM72, TMEM82, TMOD4, TMPRSS13, TMPRSS2, TMPRSS9, TMTC4, TNFRSF11B, TNFRSF6B, TNFSF10, TNIP2, TNNI1, TNNT2, TNRC6B, TNRC6C, TNS1, TNS2, TOB2, TOGARAM1, TOM1L1, TOMM70, TOR4A, TOX2, TPCN1, TPPP, TRABD2B, TRANK1, TRERF1, TRHDE, TRIM14, TRIM2, TRIM24, TRIM25, TRIM36, TRIM54, TRIM55, TRIM67, TRIM71, TRIM8, TRMT61B, TRPA1, TRPM6, TRPS1, TRPV4, TSC22D2, TSHZ3, TSLIG3B, TSPAN1, TSPAN13, TSPAN15, TSPAN18, TSPAN32, TSPAN8, TTC36, TTC39A, TTC9, TTPA, TTR, TUBB6, TUFT1, TWIST1, TYK2, TYSND1, UBAC1, UBAP2L, UBE2E1, UBE2M, UBE2Q1, UBE2QL1, UBE2S, UBE4B, UGT1A1, UGT8, UNC13B, UNC5B, UNC5D, UNC93B1, UPB1, UPF2, UPK1B, UQCC5, USF3, USH2A, USP13, USP2, USP22, USP38, USP44, USP48, USP7, UTS2R, VAT1L, VAV3, VDAC1, VEPH1, VGLL1, VGLL2, VIRMA, VOPP1, VPS26B, VPS51, VRTN, VSTM2A, VSTM2L, VSX1, VTN, VWA2, VWA3A, VWC2, VWC2L, VWF, WASF2, WBP1L, WDR13, WDR53, WDR81, WFIKKN2, WIPF2, WIPF3, WNT2, WNT5A, WNT8A, WTIP, WWC2, WWC3, XK, XPA, XYLT1, YBX3, YEATS4, YKT6, YLPM1, YPEL2, ZAR1L, ZBTB47, ZC3H18, ZC3HAV1, ZDHHC23, ZDHHC4, ZFPM1, ZFYVE26, ZIC3, ZMAT4, ZMYND10, ZNF106, ZNF276, ZNF292, ZNF385B, ZNF467, ZNF516, ZNF609, ZNF618, ZNF628, ZNF654, ZNF687, ZNF740, ZNFX1, ZNRF1, ZNRF2, ZP1, ZP3

Column: 41467_2023_41384_MOESM8_ESM.xlsx-SupTable_2_DE_genes-Unnamed_1
Caption: in the NPB domains at neural fold stage (HH7/HH8-) by bulk RNA sequencing (Fig. **5**)  Supplementary Data 5
Genes (89): AASDH, ABAT, ADAM12, ANO5, ARHGAP19, ARHGEF10L, ARRDC1, BRINP1, BRIX1, BUB1, CCDC102A, CDKN1A, CELF2, CENPE, CNTFR, COX7C, CSRP2, CTSB, CTSV, DDRGK1, DIDO1, DLGAP5, DNAJA1, ECT2, EDA2R, EPCAM, FAM222A, FBXO42, FBXO5, FJX1, FOXM1, GPR157, GPRC5C, HES5, HSPA14, HSPA5, ILF3, INCENP, INKA2, INTS2, IQGAP3, KIAA1549L, KIFC3, LAMC2, LENG8, MAP2, MKI67, MOGAT2, MRPS27, NCAPH, NDUFS4, NFKB1, ORC1, PCBP4, PLEKHH3, PPP1R2, PRC1, PROM2, PSMC1, PSMD12, RABIF, RACGAP1, RPL37, RPS12, SACK1D, SEMA6B, SESN1, SFRP1, SLC13A3, SLC29A4, SLITRK2, SMG6, SPEG, SREK1IP1, SRP19, SST, TMED7, TNFRSF10B, TTC14, TXN, TXNL1, UHRF1, USP44, UTP15, WDR3, YEATS4, ZCCHC7, ZEB2, ZMIZ1
